Gene lists read by software from the paper's tables and supplementary files (Rummagene). Names were converted to human gene symbols, whatever the organism studied; row order is not kept.

Genes (1013): CHST12 RPL17 UTRN CD69 HSP90B1 VIM S100A10 ARID1B NFKBIA PLEK USP34 CYSTM1 XCL2 RPL39 NFKB1 BCL2A1 LAG3 IER5 EIF5B STOM RCAN3 CHMP2A CHD2 TMSB4X SURF2 XBP1 TXN MT-CYB B3GNT2 BRD7 SH2D2A FNBP1 ITGB1 CCDC107 DOK2 GYPC BNIP3L DCXR CCT3 AFTPH CITED2 TCF7 SNAP23 TGFB1 PTMA PMAIP1 NR4A2 IFI16 BST2 PRNP EPB41 STAG2 RPL41 ISG20 TUBA4A IFNGR1 PTP4A2 UBE2N CCDC85B ICOS JUN GADD45G UBC PPP4R2 RAB5IF STK24 CCT4 CYBA NANS RYBP HSPA4 UBE2S MAF XAF1 NAP1L4 NCK2 IER2 SAMHD1 ZNF281 BTG2 VASP DNAJC1 SERBP1 ZC3HAV1 GSPT1 CDK6 EIF4A3 CD4 FOXP1 SUGT1 SLC38A2 YBX1 RPLP1 PIM3 NFAT5 PSIP1 DAPP1 CCT5 COX17 STAT1 FOSL2 GIMAP4 CUTA SLBP DUSP5 HNRNPR TRA2B CEMIP2 PSMD8 NIBAN1 AKAP13 TNFSF9 SLA2 ARAP2 GRB2 ANP32A SIRAL2 GMFB SIAH2 CD3E IFITM2 NSMCE3 PARP14 TMA7 MOB4 WSB1 ZEB2 PABPC1 RPS28 RPS5 YWHAH LIMD2 ATP5IF1 EIF2AK2 RPL34 H2AJ TNFAIP3 CD53 RNF19A CHCHD10 TECR CD5 IRAG2 SC5D PPP1CC TAGLN2 ATP5MC2 TNFRSF1B TNFSF14 RELB GADD45B RPS27A KLF6 PARP8 NUDT4 MANF LMNA YWHAB HIVEP1 PTPRC SYAP1 EPSTI1 CNIH1 PDE4B CD74 CDC42EP3 CARD16 MRPS6 MT-ND1 DNAJB6 MAGEH1 SINHCAF SPTBN1 ADD3 SDF4 MBP ANXA11 REL IER5L UQCRFS1 HSPE1 FAM76B SEM1 H2AC6 RPL35A GIMAP7 CDC42SE2 KIF5B MBD2 ANXA2 SKP1 MAGED2 BZW1 ATM H2AZ1 MT-ND4 LGALS3 PSMD13 HSPD1 PFN1 RPL36AL PDCL3 UBB IFI44L JAK1 AMD1 GLRX HLA-DRA CDC42SE1 TRIM22 CALM2 TP53INP1 PTGES3 TRAT1 HNRNPK SMG1 GZMH CHCHD2 SUB1 SEC14L1 SLC7A5 IFI6 AZIN1 RNF213 RPL36 RUNX3 FKBP2 HLA-C MT2A CD40LG OAZ1 ACTG1 CTSW ARPC2 MT-ND6 MT-ATP8 HLA-DQB1 SH2D1A HNRNPH1 NAP1L1 TNFRSF25 CHN1 GADD45A LY6E FYN RPS8 AHR TNFAIP8 CDKN1B CD8B DNAJB9 ZFP36L2 HLA-B MORC3 YWHAG HMGB2 SETX OST4 TANK RAB27A IFI44 IL7R GBP5 RABAC1 ARPC5L TTC39C SYPL1 H4C3 PTPN1 PKM SLAMF1 ARHGAP15 LAMTOR5 SERPINB9 ASXL2 DUSP4 MECP2 NDUFS6 TYMP RAC2 RPS19 NDUFA12 CYTH1 FKBP5 GNAI3 STAM RPL18 DYNC1H1 LYSMD2 LSP1 MGAT4A IKZF2 TNFSF10 SH3BGRL3 EIF5 SP100 CMSS1 MT-ND3 HLA-DQA1 UQCR10 KDM2A ANKRD28 AKNA ARPC1B RNASET2 NAA50 NDUFA6 SPCS2 PGM2L1 TMED2 RPS16 SOD2 PPP1R18 HLA-DRB5 GALM ANXA5 EZR MYLIP IL10RA GMFG DR1 SRRT P4HB RAN P2RY10 FOSB MT-ATP6 PNISR BAZ1A EZH2 GGA2 RPL32 TAF7 RTKN2 MRPS31 ABCF1 MCOLN2 SERPINH1 ITGB2 PDCD1 DYNLL1 ICAM3 PSMB9 CCNL1 REX1BD CCDC66 SKAP1 MAP3K1 HERC5 LBH CCL3 SGTB APOBEC3G AHSA1 STAT3 GHITM SMARCA2 MDFIC SMCHD1 MFHAS1 HSPA1B RPL12 PTTG1 TSHZ2 KLRD1 ANP32B DNAJA2 DDX3X RPS20 RPSA PRDX6 HIF1A HLA-A ZFAND5 CD82 MIDN EHD1 UHRF2 LGALS9 AGFG1 GNG2 NDUFS5 ORAI1 UPF3B LIMS1 IL2RA FKBP11 HNRNPU RPL10 GZMB RPS14 EIF3E HDIP1 RAB11A ANXA7 DEDD2 PIK3IP1 HCST UBE2B IL6ST ROMO1 YBX3 H1-3 SYNE2 PELI1 PPM1G VPS37B TRAF3 SARAF TXNIP TNIP1 SAT1 RPL13 SEC11C OSBPL8 RHOG IL2RB TNFRSF18 SMC3 RPL7 PPP1R15B ZC3H12D CMIP CORO1A ABRACL PSMB1 BCAS2 PTMS LAT CLEC2D TMPO NBDY RPS25 LRRFIP1 STAT5A IPCEF1 SURF4 CST7 BIRC3 CFLAR PHF20L1 MT1X CANX GPX4 SMS RPL9 SH3BGRL PSME1 PIK3R1 RPL21 DUSP1 TOX SLC5A3 RPS27L RPS6 GRAMD1A DUSP10 PPP2R5A TRA2A TIAM1 PPIA SAP30 CD3D PHTF2 LMAN1 SSR3 UBE2H LSM14A RPL11 RPL8 CCDC50 RPLP2 LAPTM4A FABP5 PCSK7 RPL38 XCL1 MSI2 BRI3 ARID4B SLC38A1 MAT2B RAB2A RPL23 NOP10 PPP1CB HSP90AA1 UGP2 PREX1 PSMB3 NKTR PARK7 LY9 NABP1 ETS1 JMJD1C DGUOK LYAR RNF114 PYHIN1 SELENOS PGRMC2 FGFR1OP2 SERP1 PDCD4 ST13 PTP4A1 CLIC1 NUDC FOS IL21R PAIP2 BCL2 SAMD3 FUS RESF1 ZNF292 PRDX1 ANXA1 STX11 CD28 UBE2K RGCC MALT1 RHOA EIF3J S100A11 JMY CXCL13 SMC4 SAMD9 ZEB1 GAPDH MTHFD2 SELENOK ARID5B RGS2 ACAP1 HNRNPA2B1 H1-10 ZFAND2A CASP8 IFNG RASGRP1 CD247 C12orf57 SRP14 CACYBP PITPNC1 HINT1 DNAJB1 AFF4 ODF2L RNF115 ID2 HMCES ANKRD12 VDAC1 RFTN1 EED TNFRSF9 LTB ITPKB TPR HLA-DRB1 NKG7 DEK GPR183 CD27 ANKRD13A SCAND1 MYO1G GABARAPL1 SOD1 NR4A1 SQSTM1 SUMO1 RPS18 DDX21 IFITM1 RAB8B NDUFC1 APBB1IP NUP58 GOLGA4 GPSM3 SLC20A1 PSMA7 IFI27 ZNF331 METTL8 ARHGEF1 DDHD1 CYTIP WASF2 PPIB LYST ZC3H12A SEC61B DNAJB4 KPNA2 DNTTIP2 CDKN1A METTL9 CORO1B CSNK1G3 CD8A ATP6V1G1 SF1 TXNRD1 COX8A SOCS1 NSD3 MT-CO3 KLF2 RORA GNA15 HSPA1A TPT1 STAT5B CSGALNACT2 TNFSF8 TRIM13 ENO1 LEPROTL1 CCND3 SACM1L PGAM1 PLAC8 BBLN COX4I1 ITM2C RPL14 MYCBP2 FTH1 HMGN1 TIGIT OFD1 SLA BATF RAP1B KLRG1 NUFIP2 TAGAP STIP1 BICDL1 MT-ND4L ATP1B3 RBMS1 ARPC5 EEF1A1 TBC1D4 APLP2 ZNF831 UQCRC2 CENPC HTATIP2 PAXX CD63 CD96 LDHA USP47 ABI1 CGAS EMD PPM1K SNX9 TM2D3 UBE2Z ANKRD10 N4BP2L2 GLIPR1 TIPARP IL32 SEC62 GZMA ZFP36 RAB21 CHD3 PPP2R5C IRF2BP2 RPS21 PPDPF SATB1 RAB11FIP1 CTNNAL1 METRNL THADA CCNI ARLN MT-ND2 RHBDD2 GRSF1 CDK12 GNG4 NDUFV2 MYL12A RBX1 GPCPD1 AHNAK COTL1 USP12 LIMA1 PRDM1 ARL6IP5 ZFP36L1 CMTM7 CHORDC1 PTGER4 TRPC4AP TESPA1 PPP1R15A SESN3 MT-CO2 CPM DUSP16 SFXN1 PHF20 MSN SELL NMB NCOR2 CREBRF CMC1 CLEC2B CCL4 OAS1 GK B4GALT1 CD7 INTS6 ACTB H1-2 BAG3 TMEM245 SRSF3 VPS26A IQGAP2 HSPA5 RNF145 IKZF1 MX1 LAPTM5 PAPOLA PRDX2 HSP90AB1 KLF3 BHLHE40 PLCG2 COX7B NPM1 ADGRE5 DHX36 DYNLT3 GSTP1 ARHGDIB CCR7 ACOT9 SMC5 CD44 BTG3 TRIM26 SLFN11 TGOLN2 CRTAM ASXL1 EDF1 UBE2D2 GZMM EPC1 ARPP19 PPP1R2 FOXO1 SYNE1 SEC11A TLK1 DYNLRB1 GLCCI1 PHLDA1 CTSC ITGA4 ITM2A KRAS NFE2L2 ARL4C PTPN7 CCT6A GATA3 SP110 CDK2AP2 COX5A SUZ12 IGFL2 RHOH MAP1LC3A HNRNPDL GBP2 RBPJ IRF1 PLIN2 RPL4 ASH1L CXCR4 FAU FKBP4 EIF4A1 FAM177A1 OASL PBXIP1 HNRNPM JUNB HSPA8 CD55 GEM CASP1 CSNK1D ISG15 POMP JARID2 ATRX NAMPT FTL HNRNPLL HSPB1 STK17A SMAP2 TTN SLAMF7 EBP EML4 DUSP2 HSPA6 HLA-DPA1 PDIA6 MYL12B MIS18BP1 NOP58 MRPL18 TUBA1A IKZF3 ARFGAP3 GPR65 RAB9A SERF2 PGK1 RGS1 RPS3A GSTK1 HMGB1 CST3 AP3M2 ID3 NFATC1 SRGN RPS2 RIPOR2 SDCBP TNF PRKCH UBA1 HSPH1 EVL DNPH1 MAP3K8 NFKB2 FKBP1A CNST PLAAT4 CBX3 CLK1 USP15 TNIK TIMP1 CCL5 ISCA1 DDX17 CD6 CREM CNOT6L SDF2L1 FAS PPP1R10 CKS2 FLNA SAMSN1 EEF1B2 ISCU BACH1 CCDC93 MYDGF PRKX SELENOW CYSLTR1 MYL6 RAC1 CTLA4 YME1L1 PDIA3 PBX4 VMP1 FOXP3 RPL30 MT-ND5 CD2 TRAM1 SPTAN1 BTG1 RPL3 SEMA4D CD52 UCP2 RPLP0 SAR1B CBLB MACF1 RPL5 RPL19 CALM3 CAST RANGAP1 S1PR4 TRAF3IP3 CCL4L2 ZC3H7A BUB3 AKAP9 TMEM259 G3BP2 PGAP1 SNRNP70 COMMD6 RPL22 MPZL3 BRD2 DRAP1 CD3G TUBA1B RPS13 JTB CCL3L1 ABHD17A PHF6 LAYN CASP4 HLA-F TCP1 PRDM2 SRSF7 PTPN22 TENT5C STING1 PAK2 SEC61G TNFRSF4 ZBTB10 CYRIB ZBTB38 GUK1 ZNF706 CD83 LITAF SFT2D1 HERPUD2 HLA-DPB1 CNN2 SYTL3 CALR WHRN JAML TGFBR2 RILPL2 KAT6B GZMK RAD21 S100A4 TENT4B FAM107B NT5C3A RAP1A SPOCK2 RPS4X LRRFIP2 HES4 APMAP RPS12 STAT4 MT-CO1 PPP1R14B FXR1 SNX3 SERPINB1 RPS3 SPATS2L NCOA7 RSRC2 KLRB1 B2M USP48 CD200 SUMO2 NEU1 NINJ1 CASK NR3C1 CD48 AHI1 PDE4D DNAJA1 IQGAP1 PHACTR2 DNAJA4 ERN1 POLR2K
Column: 41467_2022_35209_MOESM12_ESM.xlsx-dermis-Unnamed_7
Caption: dermal T_SC5, which are identical to the previously reported T-SC4 in PBMCs of lupus patients**9**  Supplementary Data 9

Genes (2105): COMMD5 FABP5 LYST S100A10 ALKBH7 PDE4D ARPC5 CCDC167 GNAI3 GJB3 MSN THRAP3 IRS2 ZEB1 GRB2 FTH1 PLEKHA5 C1orf56 TAF15 PLEKHM2 NOP16 PAPOLA IFI27 IL18R1 PHLDA1 SELL PPP1R14B MAP1LC3B HDLBP PLIN3 PXK VCPIP1 ANXA5 DUSP1 DENND4A ELOC ATG4B WSB1 CCND1 MRPL13 MAGOHB SAMSN1 AP2S1 GTF2F1 KRT16 COA8 ATP5PD CTSC RNF4 CKS2 BRCA2 MESD TSC22D3 GNL1 HNRNPUL1 FUS MIB2 NAA38 PTP4A1 RERE HINT1 PHF20L1 SOX4 RMND5A KRTDAP ZEB2 CCT7 ADA SNX5 ATM ODR4 CNBP RPL32 IL18 MGST3 NUDT22 MRPL55 ZRANB2 GPC1 EIF2S2 IRF9 FDPS LGALS3 KXD1 LAD1 SERPINB1 VIM SPRY2 DERL1 SRRM1 PTGES3 PDLIM1 GSK3B AFF4 DDIT4 SUPT5H CDC42EP3 ATP5IF1 STK26 SARAF UBXN1 CAST DUSP4 ALDH3A2 HNRNPM OPTN SURF6 CIAO2B RSF1 GLIPR1 STAT1 RPL7 MZT2A COXFA4 SMC4 SOCS1 RPL7A SERPINB5 TARDBP LMNA VAPA CCL5 TOB1 IFITM2 IL6ST NAA15 RANBP1 EZR UBE2T CHD4 RFC4 CLSPN SREBF1 M6PR NECTIN1 TMEM106C ERH CDC37 S100A11 ASF1B UBE2C SERPINH1 LGALS7 NUP58 DNAJA4 FRMD4B RAB11B CSRP1 EIF3L RBM4 TSEN15 KRT6B B4GALT1 PKMYT1 TXNL1 CENPF SEC14L1 ETFB SMAP2 PSMA3 TUBA4A SMC1A MTPN IRF2BP2 ATP5PO PLEKHJ1 PMAIP1 IER2 CLTB CRELD2 ESRRA ZNF706 ATAD3A LAT2 S100A2 HEBP2 FNBP1 ZBTB10 POLR2E PHF3 USB1 HEXIM1 PSMB5 CTNND1 SLC4A1AP PSMC1 PHF19 ATP5F1B SNRPD1 PBRM1 UBA6 ARCN1 PDIA6 SLA HLA-C RHOH STAT5A HDGFL3 NBL1 MRPL1 OTULIN DDX24 SGK1 UBE2S RHOT1 ARL1 LY6D FXYD3 EIF4EBP2 RPS17 TMUB1 OXSR1 MGAT4B MT1G SPOCK2 IFITM1 UBB ZNG1A PRPF40A OSBPL8 ILK NAP1L1 MND1 BAZ1A SRRT AZIN1 DPYSL2 NFKBIZ BOD1 PSMD12 SRSF9 BCLAF1 KLRC3 ZSWIM8 GNG5 MOB4 UROS OTULINL EIF1AX AKAP13 H1-3 CCT6A SOCS3 ST13 ISG20L2 RPS16 STXBP3 KRT15 RNASEH2B TRAPPC2L TMEM87A SPTSSA NR4A3 LCOR AK6 RPS27 H1-5 ATP5F1E TK1 TOMM6 IRF6 EIF3J NMT1 GART CDH1 RAD23B PITPNB FKBP3 DIS3 NTMT1 CYTIP FYB1 SERTAD3 C1D IL4R CDK4 UBE2F EIF4H JOSD1 SNX9 NAP1L4 GPCPD1 PRDM2 RAD21 EXOSC8 DUSP10 ERN1 PKP1 FAR1 HSPA8 MIS18BP1 TMEM123 CCDC88C PSMA1 EGLN3 TMEM14B ATP2B1 CCNC MICOS10 CAMTA1 TMEM160 MT1X DNAJC9 CYTH1 ILF3 KDELR2 TUBB JAGN1 DST ALDH2 NUDT1 VDAC3 TIPRL ATP11B ARL4A MCM10 RAB13 PTP4A2 DDX21 H3-3A NCBP2 TOR1AIP2 RPS6 TRAPPC8 HIF1A SH3BGRL3 LY6E ACP1 CYLD S100A14 MCM5 WNK1 RPP30 PLEKHO1 PAFAH1B1 AURKAIP1 RBBP4 RPA3 IGFBP7 ERRFI1 RPL17 VEGFA CXCR4 DYNLL1 SGO2 LIMD2 CLINT1 DNMT1 RAB21 ANKRA2 MRPL11 APOL6 LPAR6 PGP RPS3A FLNA HSPA13 ATP1A1 IQGAP2 CD69 ABHD17B CEP350 PSMA6 SEPHS2 CBR1 RPS19 MAP3K13 CXADR MKI67 NSD3 BLTP1 PTBP3 CENPC DSP SKA2 PRPSAP1 IFI44L IFI27L1 PGRMC1 TCP1 TERF2IP CENPH NFIC RAB27B VKORC1 MT1E CD9 RCC2 CAPNS2 SPG7 LAPTM4A F2RL1 UQCRH CHRAC1 USP47 COA4 INPP5D BRD1 MAST4 NFATC2IP TYMS MYH9 CORO1A ANKLE2 GNA13 ANP32B MED1 MAFB TXNDC17 IK PDRG1 TRIM29 SELENOW CENPW DDX46 TFAP2A PIP4K2A PRELID1 COPS9 EBPL MT-CO3 ZBTB7A ITGAV SCP2 FBXO22 INSIG1 SNRPA PTPN1 PDE4A TNFRSF18 TALDO1 CCPG1 AHNAK NFE2L2 SEM1 ADI1 SPTBN1 HLA-DRA COX16 RPS21 SEC62 EHD1 RNMT FEN1 IMPA2 RAMP1 TBC1D10C PCBP2 PHACTR4 RALA BTG2 GNLY TFDP1 HNRNPR EZH2 NDUFB3 DNPH1 SF3B2 AHR CBLB PDHA1 RAB8B ANXA7 LETMD1 CCDC28B RPP21 VPS37B ZNF683 ARID1B CALR ZNF721 MAD2L2 EIF5 ANKRD12 CCDC6 ATP5MG EIF4E MORF4L2 EBP NUCLEOLIN UBE2B SLC25A11 COPRS KLHL21 FNIP2 ZFP36L2 ATP5F1A RPL26 MT-ND4L ACTB XPO1 ABHD3 ARHGEF2 NDUFB6 CSNK1A1 BCL2L12 MT2A PPP1CA IDI1 SEC11C ORC6 DTL EIF5A G6PD ITGAM SNRNP25 ANAPC11 CKS1B PPM1G NCS1 ARPP19 PLAAT4 REL SAT1 SERTAD1 MBIP TOX4 MLF2 CASS4 TCEAL8 BEX4 GPR183 IFNGR1 NDUFB9 MT-ND1 ATP6V1G1 TXNRD1 BAG3 HMCES DMAC1 RBM27 PRKCH CXCL14 EIF3I C12orf75 KDM6B OAZ1 DNAJA2 OCIAD2 TMEM14C CSF2 HIVEP1 PPP1R10 PHPT1 MAP4K5 LUC7L2 H1-2 WASF2 HSP90AB1 SPCS2 SKI TNFSF4 RALBP1 CD44 ACOT7 PMF1 HSPB1 ATP6V0E1 TNFRSF4 TYROBP ARHGEF1 RSL1D1 CREG1 ADAM17 MRFAP1 CACYBP SPAG9 CLCN3 FGFR1OP2 HDAC5 IFT57 NDUFB7 SELENOP MT-ATP8 ASAP1 PAK2 IPO7 ARHGDIB CNN2 CAB39 SACK1B ANP32E PAXX POLE3 CAV2 RPL12 LCP2 WDR76 TLN1 HSP90AA1 RAB8A GPI LPIN2 TAB2 SATB1 BTG3 PKP3 SERPINB9 CPEB4 FN3KRP C1orf162 NAMPT POLE4 DUSP23 BRK1 SERINC1 SURF4 UQCC2 CCL4 NR1H2 BID ITPRID2 SLC71A1 TNFSF10 PSMB8 VPS35 MCM3 WAPL TRAM1 HES4 SMCHD1 CCT2 KLF5 CEP63 PPIB GPNMB DEK UQCRQ DDX39A FBL WDR26 DDIT3 TCERG1 BACC1 KLF10 TMF1 HMGN3 CCDC18 BIRC6 CD52 TAF1D ASXL1 MED13L ACAA2 CEBPD BLM NHP2 ABI1 COMMD6 TBC1D15 BRIX1 POLR1F CHST11 SQSTM1 RPS2 PRDX2 ANKRD50 BNIP3L SAFB2 NDUFA13 ECI2 POLR2A RER1 NAB1 HBS1L C22orf39 AKR1A1 RPLP1 MAPK13 PPRC1 CCDC50 HOOK3 NXF1 IL7R MZT1 CHD9 EXOSC3 TNFSF9 SERTAD2 CCDC186 DPM1 FANCB KTN1 GTF2H1 OFD1 PGK1 TXN ZFP36 APEX1 GALNT2 HSPA2 CCNQ SLC7A5 PABPC1 NUDC RFTN1 LAMTOR2 GUSB TNFRSF1B RBM6 AOPEP BICD2 ITGAE FAM111A NOP56 RANGAP1 FBXW7 MYADM CEBPG AGFG1 PCNA KIF22 BZW1 GAPDH SSBP1 APP JMJD6 WDR45B UBXN4 CHST12 H4C3 RPS27L HELLS MYO9B STAG2 ABCF1 SMIM12 MT-ND4 SERBP1 UBE2D2 NOL7 MRPS21 NECTIN2 DCP1A S100A16 CDK6 GNAS CLEC2D PSMC2 PAWR NDUFAF8 CHPT1 REXO2 NUCKS1 PLEKHA3 YWHAZ MTHFD2 ASPM NUCB1 SINHCAF TRA2A CYSLTR1 NDUFB5 HBEGF UCHL5 POP7 ZFAND2A TTC39B CMTM6 JUND DAAM1 CHMP2B FBXO34 RPL11 PDLIM5 MARCKSL1 CDT1 CISD2 RPL36AL PPP2CA HNRNPA1 MRPL40 ZC3H15 TSEN34 ZBTB11 GADD45B NDUFA6 ALOX5AP SP110 HDAC1 CRABP2 HMGN1 MCUR1 SLK RGS2 ERLEC1 TACC1 PARK7 RPL29 PNPLA2 ZMAT2 PTPA AKIRIN1 PGAM1 NDRG1 MATK TMEM134 RBBP7 SAR1A PPIA EEF1AKMT2 PTTG1 ECE1 ZNF431 EPHB6 HMG20B DCTN3 EGFR CD58 SNX3 CDCA4 USF2 INTS11 B3GNT5 RAP1B ABHD2 CYC1 IFI6 TNFRSF12A CALM2 MT-ND2 THYN1 GPAA1 SNU13 LDLR EI24 PHF14 TTC1 MPZL2 CDC42SE2 CD59 ANXA6 MT-ND3 PCLAF RSBN1 PTS IFFO2 NR4A2 SLA2 LRRFIP2 GPATCH8 ELOA SOX15 HINT2 RNH1 KRT17 RIT1 RPSA SMS DCTN6 HIVEP2 NPAT ERCC1 COPS3 INTS6 DNAJC21 TAMALIN PXMP2 GLIPR2 CNDP2 KRT5 IGBP1 MAL2 TASOR DDB1 PNP RABGGTB LAMTOR5 MIDN COX6C EFHD2 CEBPZ EVL DNAJC15 AKAP17A METRNL H1-0 MRPL43 COMMD8 TPX2 GINS2 FCER1G KLF4 SMU1 ACADM FMNL1 PSMD7 HERPUD1 JUNB CIAO2A EIF4A3 PRDX6 MALT1 CLEC2B DNAJB4 HNRNPDL PPP3R1 RELT HNRNPC LDAF1 EEF1D ARL5A BZW2 PDXK ATP5MJ JPT1 BRAF ELP5 KHSRP ITGB1BP1 CD83 MCUB CTSD DCAF15 ZNF207 BRI3 PEBP1 TMPO THAP2 MPZL3 PPM1A FDFT1 DNAJB1 BRCA1 ACAT2 MRPS16 HIGD1A CHEK1 CRTAM PHF6 SCT MRPL57 ISG20 CRIP1 CFL1 GOLGA4 XCL2 KRT10 ESYT2 WDR5 UQCRFS1 TOP1 BACH2 PLD3 RTF1 PNISR RTN3 ZFC3H1 XRCC5 ZNF195 RPF2 ZFR SYPL1 PSMB3 SNRPC PIK3R1 CNTRL FAM120A CRYAB POLD2 FDX1 EFNB1 FYN NDUFB1 EIF2AK3 FGFR3 CCNI DAZAP1 CSNK1E MAGT1 PSMB7 CCND3 HMGCS1 BACH1 TP63 CREM CD81 EEF2 PURB RNASEK TSSC4 TINCR SAR1B TOMM40 PRRG4 RIN3 LRRC8A COMT STK17A TRAPPC6A BCL11B ICAM3 SPRY1 PAXBP1 RASGEF1B PSME2 SLC25A33 RAB3IP PLSCR1 RNF181 ITM2C CCDC47 ANKRD28 GLA TXLNA STAT3 MYO1G SPAG7 GSTK1 CHORDC1 GNG2 PCNP PDIA3 H1-10 PUM3 PNRC1 CLDN1 SIAH2 IL2RB TNFRSF9 N4BP1 RAB25 STMN1 JARID2 FEM1B UGP2 MARCKS CENPM BANF1 SPEN ARIH2 ST3GAL1 STK17B NFKBIA PKM NDUFV2 GNG12 PDE7B NFKB1 ARHGEF12 TMOD3 GPR65 EHF LSP1 NELFCD KMT2A IDH2 TMEM33 RPL18 POLQ GRAMD1B GPRIN3 PRRC2C NCOA7 DNAJC1 GHITM CDKN3 OARD1 ALAS1 MCL1 APOE GFER NRDC RIOK1 BRD4 ARPC1B ITPA CCT5 CPSF6 ITGB1 DNAJB6 DUT COQ9 RPL26L1 UBE2H CNOT4 KIR2DL4 GLRX3 BCAS2 CAV1 MRPS28 WASL PUF60 TUT7 SON MEAF6 MAP3K11 H2AZ1 FURIN TMEM208 ATL2 EIF4A1 IRAG2 ARL4C SMC2 CHD8 PRPF38B AGPAT5 KIT RAC2 PHGDH USP15 STOML2 MAFG YARS1 MPHOSPH6 FKBP2 POLR2H PSMD1 RYBP SEC61G SYNE2 SDCBP RNF8 CKLF RRBP1 FANCI KDM1A DENND2C S100A6 LONRF1 TMEM256 TRA2B LDLRAD4 MYDGF RAB9A TPR RTN4 LCP1 EIF1 ZNF331 CDC123 DOCK9 UBE2M IFT25 NCKAP1 PHB2 LRRFIP1 IFRD1 USP12 GTF2I GSPT1 CSNK1G3 PSMA4 MRPL18 CSNK1D TGFB1 ITK ENSA PSMD2 ECHS1 ZFAND1 TIPIN MYL12A DEDD2 ARL16 GUK1 SNIP1 SSBP2 MRPS26 LTBP3 UHRF1 RPS28 CALML5 ZWINT OASL HMGN2 ATP6V0C NR4A1 LAPTM5 AMD1 SNRPA1 TIAM1 BCL2L11 RAD23A MRPS15 GSR CARD16 SMC5 PPT1 OSTF1 CRCP PTPN7 CLTA VDAC2 SERP1 ZMYND19 TM2D1 B3GALNT2 TENT5C EPN1 NCBP3 RPL38 PUM1 HRAS KNTC1 SELENOS OTUD4 TRAF1 LYRM4 ABCA5 UPP1 LMO4 JUP KLF6 EGR1 RB1CC1 IER3 SRPK1 HUWE1 RPL37A SPOP HAT1 SNX10 MRPS12 RHOV ABCE1 RPL8 TUBB4B NUCB2 ADRM1 TECR CCDC12 KLRC2 UBC RXRA PANK3 ZBTB43 CSTA TEDC1 MT-ATP6 RPS20 SIGIRR G3BP2 TAP1 RAD18 BAZ2B NIP7 SPATS2L HLA-B LSM2 PRXL2A HLA-E CUL4A OLA1 SET DOK2 S100PBP TMX4 PHLDA2 CAPRIN1 MORC3 PAFAH1B3 SSRP1 LTAP1 IKZF2 DR1 CBX3 TRAPPC4 LYPD3 ODF2L URM1 ZC3H18 RAB7A MAD2L1 ARL8B GRWD1 TNIP2 SAT2 SYAP1 LUC7L3 PRKAR1A RGS1 GNAI1 UFC1 BAK1 MRPL47 MAP3K8 TOMM5 C1orf50 SPCS3 FUBP1 SLAMF7 UFM1 CCNH AFG3L2 PNN BCL2A1 P4HB COPS2 LPXN RBIS TXN2 DEGS1 DUSP2 PARP8 SSR3 EEF1G ANKRD37 KLRF1 PLK2 KRT1 KLF3 ATP5MC2 ARL4D MTCH2 AHI1 COX17 C1orf21 SLC2A3 SMARCA5 EMP1 LDHB UQCRC1 BPTF CCDC32 GOLIM4 EFNB2 HSPE1 EIF3E WBP11 MCM4 VAMP2 PITHD1 BDP1 SH2D2A PSMD9 GJA1 PSMD11 AKR7A2 PSENEN IRF4 ARID5B TP53 APLP2 MACROH2A1 HNRNPA0 SOD1 MYCBP2 SELENOT MBP FAM107B NEDD9 KGD4 CSNK2B ATP6V1D RPL13A CNOT2 EXOSC7 SFN MAPK6 NUPR1 PTMS ODC1 ZFP36L1 GNG4 E2F1 SFPQ RAB1B HLA-DQA1 MIER1 ISCU PSMC5 RWDD1 CSRP2 CTBP2 UNG SF3B3 SPINT2 SLCO4A1 NDUFA11 HCST NDUFB8 FNBP4 CYRIB ANXA4 RAB5IF TIPARP CHMP1B ANXA2 PSMD14 COX8A IFI27L2 PPP1CC RPL36A FKBP1A JUN GLO1 SLFN5 YY1 RPL31 PDE4B PSMA2 ASXL2 GGNBP2 CTNNBIP1 IST1 CYB561D2 ZC3HAV1 FAS MYC EFCAB11 SEPTIN6 RFC2 TNIP1 ITPR2 DMKN ANKHD1 ARL5B HSPD1 MTDH MAFF FAM3C RPS15A SLC38A2 ITGB7 TLE5 BUB3 BAD SLIRP RPS8 NUDCD2 DSG1 UBTF DYNLT3 RALGAPA1 ZFAND5 PMVK SRRM2 LITAF NFAT5 IP6K2 CA12 ALYREF YWHAQ PAICS RAB10 PLK3 RTCB ZBTB1 RASA2 HSPA4 DCAF13 RPLP0 GBP1 PPDPF TASOR2 ATP5MC1 SLFN13 ACTG1 IL32 PPP1R18 ILF2 TSPO ANXA11 BUB1 F8A1 STX3 ISOC2 VCP EPHA2 IRF2 TMC6 DDX18 MTHFD1 ATAD2 MANF PPP1R2 FBXL6 HPRT1 PSMC6 IFRD2 POLR2I CLCA2 LMAN1 RALGDS MYO1E PHTF2 DCK DBI NOTCH1 CUL2 NFKB2 SPTLC2 TOPBP1 SAMD3 SOX9 ANP32A CD2BP2 NUMB HLA-A SLC2A4RG AHCTF1 ACADVL CANX ATF7IP YWHAG PJA2 DOCK2 DGCR6L DSG3 LSM5 ARHGDIA DESI2 MT-CO1 FOSL2 ETS1 DNAAF2 DAXX RPL18A NR3C1 MRPL27 NFIX CDKN2D RBBP6 AREG IFNG TGIF1 P2RY10 DHX36 MAGOH RECQL MXD1 ZBTB44 TANK DSC2 BAG1 HSPA5 HNRNPAB ATP5F1D LARP1 FBXO32 ATF3 GRN EIF4B HADH EIF3D R3HDM1 PPIG SERPINB2 POLR1D ICAM2 SYNGR2 SQLE GMNN ETV6 SBSN SNW1 SLC3A2 SARNP MRPL14 IPMK NUSAP1 PABPC4 SLC20A1 CITED2 CLK1 DERL2 STAT4 MBOAT7 PPP1R15A RRP7A RESF1 KLC3 BCCIP RGS10 ELOVL5 PRKDC CRK PRPF3 PA2G4 RPL4 CD96 TMED2 IL27RA NDUFAB1 SKP1 IRX2 FAM162A CINP SAFB YBX3 EIF2S3 LDHA PRKRA GGCT ERAL1 NPM1 METAP2 RND3 SEPTIN2 FGFBP1 BOLA2 STAM SBDS HSPA1B NENF ADIPOR1 IL2RG POU3F1 NUP98 CD2 ATP5MF HLA-DRB1 NKG7 ELF1 PHF1 CUL5 TTC19 GZMA TPRKB PLEKHA2 MRTO4 GLOD4 TMED4 NDFIP1 HVCN1 MORF4L1 RAD51AP1 PGGT1B CENPK HES1 CHCHD2 LAMP1 PFN1 TXNIP SNAP23 CCL3 MT-ND5 XBP1 MZT2B EIF3A PTMA FES TCF7 VRK1 RGCC PHACTR2 DCUN1D5 COTL1 LSM14A STAMBP CENPU NCAPH2 OVOL1 TMED9 HDGF HNRNPA3 CD82 ARPC3 TNFSF14 VGLL4 EMB BAX C21orf91 EIF3B TAGAP RPL5 HSPH1 SMARCA4 TSC22D1 EML4 HSD17B10 GLTP GOLGB1 SEPTIN7 RPL28 TESC PPIP5K2 PKN1 TRAPPC13 PAIP2 NUP107 STK4 SNRPF EGR3 GCC2 TOP2A SDF2L1 SRM CTTN CHD1 IFNGR2 GMPS ANKRD11 RPL13 MCM6 POLR3K YEATS4 NR2C2AP SOD2 TUBB2A UBE2D1 NIBAN1 C1QBP GCHFR ATP1B3 TENT5A S100A8 MTSS1 PSMC4 ZNF280D TAPBP GSTP1 DCXR GLRX5 CLIC1 UBA1 ARID4B SRSF10 BLOC1S1 HSP90B1 KLRD1 TMEM50A H2AX SUPV3L1 SRPRA CD63 ARL6IP6 WDFY2 HNRNPK ZDHHC3 SLC2A1 BOD1L1 TDG RNASEH2C DDX27 ATP1B1 PGRMC2 FAM177A1 RPL3 ATP8B4 TMBIM6 ACAP1 ITGA4 GPR35 CSGALNACT2 PABPN1 RPS18 PACSIN2 RAP2B JAK1 JTB HSPA6 H2AZ2 CCNL1 GSTM3 CTNNA1 TRAF4 SRP9 TARS1 SERPINB6 LIMS1 NME2 HK1 NIFK MT-CO2 CTCF PSMB2 RHOB XRN1 SIVA1 ASH1L SRSF11 CTNNAL1 CARHSP1 LGALS7B FOS TIMM17A AQP3 RTF2 ZC3H12A EIF4A2 NFYB EEF1B2 MPHOSPH10 PELI1 HMGB1 RNF13 SRP14 RPS4X JMY SUGT1 NAF1 MOCS2 VCL TNFAIP8 WDR48 VMP1 SUPT16H ARPC5L BIRC3 SDC4 GPSM3 WEE1 MAP3K1 CASP9 H1-4 TMEM141 SLC35B1 CUL3 COXFA4L3 ARRDC3 PAK1 MPC2 TFAP2C SMC3 RPL35 ATP6V0B TIMM13 SIAH1 LUZP1 DCTPP1 RGS16 EIF2S1 TUBA1C MYLIP SART3 GPX4 CDK1 COL17A1 UFD1 HDDC2 RPS26 ERP44 ECI1 NRARP TM4SF1 SYTL3 AGO2 CDV3 TAX1BP1 SEC61B GOLGA3 PHF23 CSRNP1 PPID TUBA1B PSMB9 PSMA7 FKBP4 EIF2AK2 NASP VDAC1 KLRK1 CKB SUMO4 RPS10 TNFAIP3 ATP2A2 GLS MT-CYB ABHD5 DHX9 PPP4C EXOSC1 DNAJC3 CEBPA HDAC2 CISD1 KMT5A CCSER2 MARK2 EMD FBXO3 RELB NAA20 CLOCK PRKX OSTC RGS14 PERP UBE2E3 PRP4K ITSN2 CDC6 RPL23 STOM USP18 RHOA FXYD5 MRPS6 MXRA7 COX7B CLIP1 NFKBID EMC7 NAPA MASTL SLC1A5 MCM7 DDX5 SLC7A1 STX11 SRSF3 PTPN6 MCPH1 PYCARD RNF213 KRT14 TACSTD2 HMGB2 ID2 NINJ1 ZNF217 GZMB FKBP5 HNRNPH1 MED30 RALY CCT3 ATG5 TRIM28 RACK1 COPB2 YWHAE LARP4B RAN TMEM45A RBCK1 CCNB1IP1 KLRB1 WDR43 PRPS1 IRF1 SRSF7 IL2RA EMP3 ITGB3BP PTPN13 BRD7 EIF4G2 WHAMM MACF1 COX6B1 DHFR SIPA1L1 SLC25A5 RPL7L1 RRM1 RAC1 AHDC1 ATP2B4 SNRPB SELENOK GSTO1 ETS2 CMIP LARP4 RAB11A PCF11 EIF5B EXOSC9 ARF1 HEXA PCMT1 KLF2 PLCG2 RCC1 KNL1 XRCC6 EMG1 DDA1 ITM2B DBP CSNK2A1 SMIM19 PTGER4 TOB2 N4BP2L2 PSMD13 CSTB MRPL36 CLDND1 ZC3H4 CYB5R3 DTYMK APPL1 GFUS CENPX CEMIP2 SRP54 MRPL12 RBM17 TMSB10 AP3S1 DBF4 GABARAP MRPS34 SNRPD3 RPL6 PRDX1 IRF8 SLC16A3 MX1 RFC1 DSC3 PRPF6 MRPS24 FOSB NEU1 MAPK14 TCF25 USP1 GNG10 HAUS4 ID1 HMGA1 HNRNPD PHF20 ZNF593 SRSF4 HSPA1A ITGB2 NDUFS6 RRAS LCLAT1 RBM25 JAML ARHGAP45 DNAJA1 DUSP7 MAF MRPL4 SPINK2 SPPL3 AKIRIN2 NFIL3 SNX2 YBX1 ARMCX6 ARFGAP3 CTBP1 SLC25A6 ISY1 EFNA1 EIF4G1 H3-3B PRMT1 NPC2 ABRACL DNAJB11 UBE3A TMSB4X PFKP NME1 IER5 CEBPB LSM4 DNM1L PI4K2B GOLGA7 RPA2 PRF1 RPL10A COPB1 CCT4 PLAUR SNRPE FOXP1 TPI1 DARS1 KIF2A FTL ZNF750 NEDD4L PYURF PPIH LSM3 KCMF1 CLDN4 NDUFS8 AHNAK2 MRRF RPLP2 CDC20 RABEP1 TLE4 DSTN YPEL5 EMP2 NFU1 GCLM TTC39C MRPL22 ZCCHC2 RPS5 ICAM1 MANBA IRF7 RABGEF1 ARL6IP4 SNAPC5 ZC3H7A PFDN4 KIF5B RASSF8 CHMP4B MDH2 PPA1 IMPDH2 ZDHHC12 DNAJB9 H2AC20 NFIB
Column: 41467_2022_35209_MOESM15_ESM.xlsx-epidermis-Unnamed_7
Caption: in epidermal N_SC0 and dermal N_SC1 cells (Fig. 8c, d, h, i and Supplementary Data**12**)  Supplementary Data 12

Genes (1357): USP1 RAB5A IL32 CBLB MT-CO1 TMX4 SOCS1 LUC7L2 LMAN1 PNRC2 GLUD1 MAF1 HMGA1 MAP1LC3B RALBP1 TAOK3 ARID5B EID1 SPN FGFBP2 SAMD3 RPS17 PPP1R2 CORO1A RPS26 SARAF BSG FXYD7 ALYREF CKLF NFKB2 ITM2A GMFG ZBTB7A PRDM1 SAMD9 CAST IGFLR1 YWHAZ ECE1 IER3 UBB MCL1 POLR1F PACSIN2 DCTN3 TMEM120A IL12RB2 SMC4 LAMTOR1 RBBP7 MAZ DYNLL1 TES ZFP36 GPRIN3 MAP3K8 EFHD2 B4GALT1 BATF GSTK1 CANX GALNT11 PIK3R1 SURF4 OPTN TIMP1 SQSTM1 ARAP2 HMGB2 LMAN2 CD69 MAP2K1 CCDC107 UQCR11 PHF20 PPP1CB EMP3 OAZ1 SIAH2 TAPBP MT-ND4L RPS5 VSIR BCL7C LSM14A IFITM3 SKP1 NUDCD2 TAX1BP1 ARL4A H3-3A FCER1G C12orf75 HNRNPA0 SOX4 CCNL1 CRELD2 CHST12 PDHA1 CASP4 EEF2 JARID2 GNG4 CAP1 ZNF600 GIMAP4 MACF1 ARL6IP1 AHI1 CTSD GOLGB1 HSPB1 HSP90AA1 THAP2 SERTAD1 CAPG RIOK3 PPP1R18 MAP3K1 SHISA5 UGP2 CLK1 GBP4 EIF4G2 PXK STOM CCL4L2 ATP5ME BRK1 G3BP1 GEM AP2S1 STIP1 ZFAND2A TUBB CKS2 PSMC4 MXD1 ERGIC1 RPS20 BDP1 YWHAE ZNF800 HSPA4 TBCB RPL6 PLP2 HSPA1A IFNG RTN4 LAMTOR4 INSIG1 SOD1 ADGRE5 TSPYL1 SLAMF7 NDUFS5 IFITM1 SLC15A4 SAR1B ARFGAP3 LPIN1 GLO1 TNIP1 UQCR10 SERPINB9 EPSTI1 NIBAN1 RPS2 KRT86 TSPYL2 TMEM258 HLA-DPA1 ANP32A SON JMJD6 AREG GNPTAB RRAD CYCS PRDX6 COPE KLRC1 SRSF7 XCL1 CCL5 CD247 RNF213 SPON2 CD52 ABHD17A CPNE1 CTR9 PPP2R5A TRIM22 RBPJ UHMK1 KPNA4 RPS6KA3 DNAJC1 CSNK1A1 KLRK1 MYO1F AMD1 FURIN GNAS HAVCR2 ZFP36L2 IER5 PRKCH ANKRD28 IRF1 BNIP3L NECAP2 PRNP TUBB4B POLR2A CMC1 ABCG1 NSD3 NSD1 TCTN3 HSP90AB1 LITAF S100A6 DDX21 RNF168 GZMA ISG20 PCID2 WDR1 CD164 APBB1IP GNAI2 BRD7 BTG2 TESC GNAI3 EGR2 PHF20L1 PPP1R15A EEF1D SNRPB COX6C BTG1 CD83 XCL2 LACTB DUSP10 SLC1A5 HNRNPH3 SRRM2 ATP2B1 RAB27A SERBP1 GPR65 RARA YARS1 TGOLN2 BAX CDC42 ACTR2 ARHGDIB TUBA1A NFKB1 SERPINH1 TSPO IL6ST DDIT4 PARP8 TNFRSF1B MALT1 IFI6 H1-4 SRSF2 FES MX2 RANBP2 PSMB3 SLC38A2 EIF3K PAK1 NCOR2 SH2D1A PPIA PYHIN1 TAGAP RPL36A PTBP3 SPOCK2 GSPT1 TXK SAT1 TMEM183A SHFL KRTCAP2 SEPTIN11 MRPS6 GZMM RAB11FIP1 ICAM3 SH2D1B PDXK SLFN12L CHD2 PDP1 EVL IFI35 SLC25A3 GZMB NAP1L4 MYBL1 RHOC SRRM1 OASL HNRNPC BANF1 OTUD5 ANXA11 RAD21 PABPC1 TUBA1B RPL23 LSP1 LBR ATP5MJ POLR2L CDKN1B CLDND1 ZNF706 ANXA2 MYCBP2 IL2RA EIF5A HNRNPK ZNF292 JMJD1C TXNRD1 GLRX HSPH1 PYURF UPP1 SEC11A SET MX1 RAMP1 JTB ANKRD12 SYNGR2 POMP HNRNPR NUB1 TNFRSF18 ETS1 TALDO1 GSTO1 FXYD1 TRAPPC1 PIM3 UXT EIF5 NHERF1 HERC5 TMBIM4 SSBP2 RPL36AL S1PR5 RPL7L1 PCBP2 KDM5B NDUFC2 CIAO2B CXCR4 RASGEF1B CDK6 SP110 JUN CXXC5 DGKZ CCSER2 RPL22L1 BUD31 FNBP1 PRKACB ANKRD44 SLC38A1 HPRT1 ARID4B ERN1 RPL4 NPM1 LPAR6 PTEN PARK7 KLRF1 SEC11C SSR4 PSMA4 MRPS34 CD58 IQGAP2 ZFP91 ZBTB1 BAZ1A CD82 RPL7 PSMA6 CDC14A SMAD3 STMN1 VDAC1 ITK OSTC RSL1D1 MYL12A HLA-A MSN NSMCE1 TECR N4BP1 UBC BBLN GPR183 CHD4 MYL12B CDK2AP2 CTSC KDELR2 IDH2 IL4R LARP1 BCLAF1 AKAP13 CARD19 CGAS ANP32B SSH1 PHLDA1 AZIN1 HLA-E PKM PTMA AP2M1 STAG2 CTNNB1 SOS1 BCL2L11 PRDX2 ABHD2 ANKRD37 FGFR1OP2 ASAP1 ISCA1 SFT2D1 DDX39B MORF4L1 NCR3 SP100 DNAJA4 GPBP1 METTL9 GOLGA4 PABPC4 UQCRFS1 LY6E LNPEP ISG15 MDFIC LYAR RTCB P2RY10 LDHA AHNAK PAPOLA ILF2 PGAP1 COX5A HERPUD1 STAM CLEC2B MTSS1 CCNI TMSB10 TSC22D3 PTPN4 IDI1 CD53 TRIR DHRS7 RBM38 WSB1 RPL5 KIT NDUFA13 HPGD CALM2 PPM1G HNRNPF TTN ITGB7 SERP1 CRYBG1 SRI IFITM2 ATP6V0C ZC3H12A ATP5MC3 TTC39C HLA-DRB1 ANXA5 HSPE1 ADGRG1 SPTBN1 EHD4 RNF115 C12orf57 RAB21 LPXN CDKN2D CCND2 ZAP70 TXN HSPA5 LMNA PITPNC1 BRAF FMNL1 MBOAT7 AHR MECP2 PSMB9 NFU1 CAT SPTY2D1 ATP5MC2 MLLT6 AKIRIN2 MRPL18 PSMD7 RPS27L HLA-DPB1 H2AZ2 TP53BP2 SERF2 GNA13 CCND3 TENT5C RBM4 GPSM3 ATP1B1 GYPC PGK1 ETFB EMD PRPF6 GNLY EIF3L MPG MLKL OFD1 TRIM38 H2AC6 PSMA7 SH3BGRL TNFAIP8 SRGN CDC37 SLFN5 TYROBP NDUFA3 SLC25A38 SELENOS OTULINL AGO2 PDIA3 SYTL3 COPS9 GAPDH ACTR3 SLC16A3 ETV3 SP140 GADD45B TAP1 NDUFV2 PRMT2 HILPDA CD63 JPT1 TNFSF4 TFDP2 FTL ZBP1 RSAD2 SRPRA ALOX5AP UBE2M DDX5 CITED2 WASF2 HAPLN3 PRDX1 SUN1 TAF10 YWHAQ CD3E STAT1 TRABD PFN1 HNRNPA1 NABP1 IFI44L CYSLTR1 TRAF1 CYTH4 HLA-DQA1 TPI1 NKTR RNPS1 GTF3C1 RASA2 SVIL IRF4 HIVEP2 EDF1 PPP2R5C ATP5MF ARHGAP30 YBX1 MT2A KLRC2 CHCHD2 OSBPL8 CLIC3 KLRD1 CD38 CYSTM1 GZMH RPL7A FLNA TNFSF10 MED10 ACTN4 ANKRD11 TEX30 MCTP2 ST3GAL1 COXFA4 EIF4B CEMIP2 XRN1 TRAPPC10 FXYD5 GNA15 HNRNPAB SOCS3 APOL6 LAP3 NR3C1 ATP5F1D COQ10B LGALS1 PAXX HLA-DRA RACK1 HLA-F CYRIB JUNB HLA-C ARL5B NKG7 TRA2B JUND PNRC1 BLTP1 COX8A LRRFIP1 CUL3 STK26 IL1R1 LYST SMS SPAG9 CCL4 PIK3AP1 COTL1 CEP350 CCPG1 RALA HOOK3 GRAMD1B BIRC3 PSMB8 LAMTOR5 TIPARP CD99 RAB29 ARL6IP5 NUDT4 LCP1 CCDC12 TRAT1 UBXN1 H2AJ CCDC88C CYTH1 EHD1 DDX3X SMAP2 PDIA6 IKZF3 KMT2E PSME2 RPL10 FCGR3A TCF25 UBE2H KLRB1 MYO1G VAMP2 JMY ACTB MEF2A PRMT9 TPR ARL6IP4 CD47 RPS19BP1 GLS RHOB SEC61B NRIP1 DERL1 GSTP1 ARHGEF3 SEC61G HLA-B DHRS3 MIF OSTF1 LAIR2 ARHGEF1 DUSP1 CEBPD SATB1 JAML IFI16 BCL2A1 HDLBP BPTF PTGDS ERLEC1 RASSF8 PSMD13 OAS1 AKNA NFE2L2 CX3CR1 JAK1 LGALS3 COMMD7 DCXR BIN1 UBE2N RNF181 TAMALIN THRAP3 PCMTD1 RSBN1L LMO4 AKIRIN1 H1-2 BID ELL2 CCDC85B RGS2 VEGFA SMIM12 CD9 DUSP2 SAMHD1 ITGA4 PICALM HSH2D ARL4C SINHCAF PLEKHO1 COMMD6 FLOT1 UBE2S ZNF683 SPCS3 DNAJB4 NDUFB7 ATP5F1E IFIT1 ARLN PTGER4 PGRMC2 CSF2 FKBP4 PHB2 CD44 TARS1 TBC1D15 KDM6B ATXN1 MT-CO3 TMF1 CIB1 MAST4 PPP2CA IGFBP7 NDUFB11 SLA2 ID3 RBX1 SYAP1 EIF1 PTP4A2 SLC7A5 CUTA ENO1 CLTA AAK1 KLF13 PSMB2 PPP4R3A ZNF106 CELF2 GSN GNG2 SMAP1 IDS MKNK2 ANXA7 SNX9 NUP62 PA2G4 GNG5 SLC25A6 ADAR CCDC93 EIF1B FOSB NCOA7 RPS4X MB POLR2K MBNL1 DENND4A SERPINB1 IL4I1 PPM1K PRKRA TUBA1C ABHD3 SKAP1 P4HB IFI44 EML4 FXYD2 PTPRC TCF7 AHSA1 NDUFA12 UBR4 PPIB PPP1R14B TMA7 PIP4K2A CHST11 RAC1 HNRNPL GOLIM4 S100A4 RASGRP1 RNF138 MTDH PSMA2 LSM4 CD96 RAC2 SELL PLEC IRF2 CCT4 IRF8 YWHAB HSPA6 EZR KLF2 BAZ2B GATA3 STK4 LAPTM4A RPS10 TNFRSF9 H3-3B GIMAP7 UBE2F RYBP RHOH MT-CO2 MTHFD2 DIAPH1 TACC1 EIF2AK2 NR4A2 SQLE GABARAPL1 SYPL1 BICDL1 RESF1 PSMB6 CD300A EEF1B2 HIF1A MAP2K3 SFPQ DAD1 GBP5 PSMA5 ITGB2 MBP NR4A1 CNN2 PSMB1 NINJ1 MT-ATP6 SETX SEM1 RBM3 HNRNPU NFIL3 MRPL14 PLAC8 TFRC CYBA RPL3 IKZF2 OST4 FYN YPEL5 PHACTR2 SPRY1 RAB9A EIF3J COPB1 PDCD4 COXFA4L3 TAF7 RSRP1 FNIP1 RBM17 LEPROTL1 ACAP1 SAMD9L DDX24 TPT1 BCAS2 ELOVL5 EEF1G FAM3C BZW1 VAPA IER5L IL7R CHD9 SRSF3 CCL3 CRTAM SAR1A PDE4D TLE5 IL18R1 CAPN2 S100A10 ELOB SIPA1L1 SMC5 KLF6 ZEB1 TNFRSF4 DYNLT1 LPIN2 TMEM167A BRD2 LSM3 STK17B ADAM10 RGCC C1orf21 ERP44 ARHGAP15 CTBP2 REL CMTM6 PMAIP1 CLEC2D STUB1 RBMS1 ABI3 INTS6 RNF139 CTSW CD55 PDE4A STMP1 TIGIT IRF7 EIF2S2 PRKAR1A MT-ND5 HUWE1 CCR7 G6PD IRF2BPL NUFIP2 PRDX5 DOK2 BCL2 H2AZ1 S100A11 RBMX YBX3 NUCLEOLIN DRAP1 ATP1B3 TAF1D MACO1 ZC3HAV1 SEC14L1 TLK1 HNRNPH1 PAK2 ADD3 MACROH2A1 PFDN5 RNF125 HNRNPA3 COX7B TIAM1 IQGAP1 SKI ATP5MG ARHGAP25 TRAF4 PPP1R15B PRELID1 ASH1L HLA-DQB1 CCNH MATK MLEC CHMP4B PPP1CA TMED5 UTRN SSR3 RBM39 ZC3H15 SH2D2A BST2 APOBEC3G CRIP1 PPIG PTMS PRRC2C CALR DUSP4 TBX21 TMCO1 RSBN1 WNK1 YY1 ARPC4 N4BP2L2 HM13 HSPD1 SLC39A10 MPZL3 STAT5A ARPC2 ANKRD10 TMSB4X DNAJB1 RAP1B HES4 NDUFAB1 KPNB1 MT-ND2 SH3BGRL3 VIM FYB1 TGFBR3 UGCG HCST PNPLA8 MANF SPCS2 MPZL2 CHORDC1 DNAJA1 RSL24D1 ATP8B4 NFKBIE TMPRSS11E IL10RA NFKBIA TPM3 ACTG1 UCP2 MEF2C CHMP1B MOB4 ATP5IF1 IL2RB PER1 PRF1 MT-ND4 RERE PARP14 EIF3E GZMK BAG3 MIDN PIM2 NEU1 IER2 PRKX DNAJB6 UBE2L6 EIF2AK3 GLG1 TRAF5 H4C3 COPA ARHGAP10 TAGLN2 ZFP36L1 SLFN13 ITGAL H1-10 PHF1 METRNL HMGN1 ANAPC11 SEMA4D H2AX PSMD8 TSTD1 RPL8 BTN3A2 NAMPT DBI PLEK BUB3 ADSS2 PLAAT4 HINT1 RAB8B IL18RAP SLC25A5 ORAI1 APMAP TMEM123 CTSS PSME1 DEDD2 MXRA7 C1QBP B2M ETV6 RILPL2 FKBP11 LBH TUBA4A EP300 MAP3K2 SPINK2 ITGB1 RAB8A PPDPF DYNLT3 SYNE2 WIPF1 CDKN1A MYADM STAT4 LTB IFI27L2 CYTIP FNDC3B SLC7A6 PTP4A1 G3BP2 CDKN2C IFI27 LYN DSTN MT-CYB UQCRH GLIPR1 CHPT1 IFRD1 FOS MAFG BIN2 LCK TMED2 RBCK1 RPS3A RGS1 ZNF217 CAPZB RORA RNF166 H1-3 GPX4 REX1BD CACYBP SELPLG PTGES3 NFKBID CALM1 ENTPD1 MAFF RCBTB2 TOX2 PHF11 BTG3 TSEN34 GNAI1 CSRNP1 FABP5 SDF2L1 MAT2B NDUFB2 ZEB2 FAM107B GABARAP ARF6 MYLIP HECA B3GNT7 ARPC5L CD48 CD7 SSNA1 PPP3CA NFAT5 STK10 TNFRSF14 IGF2R PGAM1 TRIM8 EIF4A1 SLC2A3 TANK CFL1 TGFB1 CARD16 STK17A ARPC3 ATP5F1B ID2 XAF1 PDE4B MYDGF YES1 FOXP1 MYC USP12 DCD CEBPZ RNASEK WHRN SAMSN1 NME2 IKZF1 ATM PHLDA2 TNFSF14 IFIT3 STARD10 HSPA8 NR4A3 SLC5A3 TENT5A LST1 NFKBIZ SRSF5 CALM3 TRIM28 GCC2 CST7 HTATSF1 PSMD1 CD2 HMCES ITM2C TRAM1 LIMD2 RPLP0 CMIP IPCEF1 SNRPB2 MT-ND3 OTULIN IRF2BP2 TXNIP GPCPD1 PLCG2 NASP ANXA1 TCP1 NAP1L1 SEPTIN7 LRRFIP2 RPL17 SYNE1 EIF4E TPM4 HSPA1B RPS11 RGS10 ZFAND5 ATF3 EMB SH3KBP1 CLIC1 CREM GPR18 FTH1 PRMT1 DUSP5 BACH2 ARPP19 TMED9 APLP2 LAPTM5 CFLAR HSP90B1 RNF145 STAT3 TMBIM6 IFIT2 PAIP2 IRAG2 RHBDF2 FAM177A1 SLA CDC42EP3 EEF1A1 HOPX
Column: 41467_2022_35209_MOESM15_ESM.xlsx-dermis-Unnamed_7
Caption: in epidermal N_SC0 and dermal N_SC1 cells (Fig. 8c, d, h, i and Supplementary Data**12**)  Supplementary Data 12

Paper: PMC9722937 (part 2 of 3)
